Paper: PMC5997975
Source: Rummagene, which extracts columns of genes from supplementary tables. Genes are given as human symbols even where the study used another organism, and not in the table's order.

Column: mmc2.xlsx-StUbEx_Quantified_Rep1-Unnamed_5
Caption: Supplementary material
Genes (1830): NOP9 GATAD2A TMX1 UVRAG UCK2 TGM3 NIBAN2 SCAF11 EIF5B DDX6 HK1 ATP1B1 CNOT4 AAR2 PRPF6 SOAT1 CEP170 TFAP4 PPID RCOR1 RBM15B DRG1 DDX1 RPS3A TPD52L2 CD44 NUP85 NOP58 PSMA4 RPS18 PDCD4 EXOSC10 RAD50 TTC1 ATP2B1 CPEB4 CDC34 BMS1 ANAPC1 LIMA1 CISD1 MET YWHAG CAND1 NAXE RPS8 ITPR3 SAR1A GPATCH8 SBSN ORC3 TUFM UTRN CDC45 API5 DST CDK4 OTUB1 CMTR1 RRP36 USP22 FABP5 PRPF40A WDR75 TOMM70 CBS PLRG1 ARIH1 JMJD1C DKC1 BASP1 RRBP1 AMPD2 POLR1E UBE2D3 ATP1A1 RPRD1A SNRPD2 EHD1 NOAZFP GTF3C4 HNRNPH1 GSN KDM3A TSN KPNA1 DYRK1A CPNE1 FAM120C ARPC2 RNF20 CCDC6 RPL35A SMC2 RAD23A PARD3 SAE1 CROCC PPP4C LBR NCOA4 RTN4 GPN1 NARS1 HDLBP TRMT1 PAGE1 IDI1 RPL18 SLC16A3 EML3 YY1 SLC39A6 MAT2A ZC3H14 TMX2 ZFAND2B CAVIN1 ZIC2 PTPN11 POLD1 QKI PSMD7 SMARCC2 PRDX4 SERPINE2 DYNC1I2 PUM1 CEP135 MYH9 CCT5 DHX15 PABPC1 NFX1 HNRNPF TMPO CTNND1 PPP2R1B DNTTIP2 SLC7A5 EIF2A HDAC2 PFKL POLD2 TIMM50 SLK HBP1 HARS1 HNRNPM NUCLEOLIN CISD2 AMOTL2 ANKIB1 ZNF106 ATXN2L STK38 CSTA FOLR1 DPYSL5 GNB1 EEF1B2 COTL1 PHB2 MCM7 CAB39 PAWR TMED2 NPEPPS SNRPD3 LMAN1 ADAR MYBBP1A SERPINB5 SFPQ PWP2 FASTKD4 SQLE CCN1 NUDT21 TDP1 SSR4 USO1 RRP1B EIF2B5 NOSIP LRPPRC GOT1 PFAS MTMR1 UBE4B MTMR12 COPB1 HMGB2 PSMD14 FKBP10 DCAF1 UAP1 RPN1 PSMD5 PAPSS1 USP39 DOCK7 EXOSC7 PARP1 VCL CNDP2 UBXN7 VARS1 USP47 CENPQ TOPBP1 ILK WDR74 LMNB1 FRG1 DSP CHCHD3 CPSF3 CLTC PLS3 RUVBL2 RACGAP1 PSMD6 SF3B1 AAAS PTPRK RHOBTB3 DDX21 USP42 POLR2A PTRH2 TMEM209 FAM120A MAP3K1 COL1A2 TOM1L1 PRDX3 CDC5L IGFBP7 NUP214 BUD23 NSFL1C MARCKS RHOC GYS1 SPTBN2 USP15 POLDIP3 SEH1L UBE2S SUMO4 MTURN UBA5 MAP1B HSPA5 VPS13C MRGBP FEN1 IPO7 TDP2 AGPAT5 GPS1 GSTM3 HELLS PCMT1 DHFR RPL7L1 SLC39A10 RCC2 RND3 VPS26A EEF1G HGS TRIM47 PSMA2 CPSF1 VDAC3 PGAM5 FARSB TSEN34 SFXN3 SSB CTNNB1 SPG21 GLYR1 DOCK10 FBRS XPNPEP1 RACK1 COMT HAT1 NUP160 CKS1B PRXL2A CDC20 FOXF2 GDI2 MFN2 PGAM1 AKAP12 EIF4G1 EHD2 KSR1 NME7 CTNNA1 SETDB1 CEP152 RPS21 VCP RAI14 CIAO1 ATAD2 LRIF1 RBM14 SMC3 PICALM CCT7 ASPM SLC2A1 DDOST CPT1A BYSL SMARCC1 GNA13 HNRNPL HNRNPUL1 ARF5 SPRYD3 SAT1 ASCC3 POLR2E DYNLL1 PELO EPM2AIP1 SRSF3 UBTF IFIT2 RERE NCKAP1 CSE1L NRAS DHX30 AUP1 MAGED2 TNPO1 WDR18 PPFIBP1 MCM5 NCOR2 MACROH2A1 JAK1 ACACA NCOR1 LGALS7 RBM4 OSBP ADSS2 YBX3 PEG10 SIK1 PDCD5 IKBKG TBCE BID CAV2 CFL1 S100A8 UBE2E1 WRNIP1 ASAP1 RAP1GDS1 STK38L XPO5 MAGOHB EHD4 BUB3 RRM1 ARPC3 KPNA2 SAP30BP SH3BP4 FXR1 POLR3C GET3 SMARCAD1 PGM3 LARS1 KARS1 UTP6 SF3A1 TCEAL4 RNF216 GBF1 UGDH CYP51A1 CTPS1 SMARCA4 KHDRBS1 RPL13 ATP6V1A KIF21A SERBP1 CNN2 CYC1 WDR3 FAR1 DCAF13 DDX19B HINT1 RAB14 ZCCHC14 IL18 COPS3 CLINT1 GCN1 GALNT2 KALRN SSR3 MKRN1 MAPRE2 UGGT1 ARG1 CSNK1A1 PABPC4 ACTG1 NUP153 PSMA5 AIMP2 DNAJB2 SMU1 IMPDH2 FLOT1 MYO1C CRYZ DIABLO SRPRB TPT1 RAB5C GNAI3 MAP7D3 RBBP7 EDF1 CTNNA2 RALA NGLY1 YY2 ASPH PGRMC2 EMG1 OSBPL3 RPS2 PPIA PCNT LMNA PITPNB ZNF586 MSN OFD1 EFTUD2 INF2 HERC3 MYLK CALML5 PDE12 CBX5 KIF18A OTUD1 PUS7 HMGCS1 MIS18BP1 ZFR CUL3 PARVA DPP9 PPP6C FAM76B RANBP6 WDHD1 HSPA4 RPL8 CARM1 XDH ECPAS RPS11 GABARAP ABCD3 SUMO3 PCBP2 DBI AP3D1 DSC3 CKB SERPINH1 S100A11 NUP133 STMN1 RPS6KA4 CTTN EIF3B S100A9 TXNDC17 SEC16A NKD2 IARS2 UBR4 PPA1 CASK AXL YTHDF1 NEK6 RAB21 ANKRD28 ARAF EDIL3 ZC3HAV1 ARHGDIA NASP RNGTT LSM4 PKP4 BAZ1B PTPN1 DAPK3 RAD1 DSG1 PRP4K AFF4 TFIP11 IQGAP1 KIF22 CAPN7 TAX1BP1 VDAC1 RAD18 GRB2 SF3A2 RPS27A CORO1C FBL ANKFY1 DHX36 KPNA6 HUWE1 SART1 RPS15A PFKP SMAD2 PNMA1 DNAJC9 NPLOC4 RAD21 PFN2 TWF1 TUBA1C CTSD PACSIN2 HPRT1 GTF2H1 PBRM1 TMED10 UTP4 CDC23 RPL15 CSTF2T CDK1 CAV1 UBE2R2 PRMT1 PFN1 PITRM1 MDN1 SCLT1 COPG1 CS ZNF622 TUT7 SYNCRIP CDK6 ARID1B SERPINB12 PSMA7 PPM1G ECE1 NUP107 CCT2 CFL2 KDM3B TGM2 COPZ1 MAPKAPK3 SIN3A GPI RPS6KA3 YWHAZ PCM1 XRCC6 KIF14 SACK1D TPI1 BLMH SUPT16H EIF2AK2 NUP93 CAPN2 CHD8 PSMB5 AIFM2 KIF20A TSC22D1 FBXO11 ZNRD2 SDAD1 EPS15 SMG9 PPP1R12A ASNS AHSA1 STIP1 VAPB KIF2C PRDX2 ADK FTSJ1 NUP155 ANXA5 ZC3H11A ALDH7A1 DIMT1 VIM DCUN1D1 EIF3A ACAD9 RARS1 IGF2BP1 COPA RHOT2 LRCH1 GOPC RPL24 AP2B1 IARS1 PSAT1 HTATIP2 METTL13 DDX47 WDR26 TRIM25 TSR1 VPS11 SRRT HNRNPH2 NXF1 AQR UHRF2 RAB3GAP2 DHCR24 RPL14 THOC3 WIZ PHLDA1 USP7 TUBA4A TMEM33 COPS2 XRCC5 PAFAH1B1 HSD17B7 BCL10 MID1 ARHGAP1 CSTB ARMC6 NR3C1 QTRT2 FPGS MTAP ACTN1 HECTD3 SAMHD1 PES1 TMED7 ELOB PLCB4 GLTP NCAPG RPA1 CNOT1 YARS2 HSPA4L CKS2 SPCS3 GEMIN4 EEA1 FLNA PRICKLE3 USP25 RPL5 DPM1 XRN2 CYTH3 MKI67 NNT ZWILCH SPART TNKS CSTF3 NEDD4 BCCIP DHX9 CAPRIN1 MTMR2 UBASH3B SRP14 PTPN23 FASN GNAS NAPA U2SURP NAA50 RAB11FIP5 SENP1 UBXN1 PPP2R5D EIF2AK1 RANGAP1 LUC7L2 CCDC47 ELP3 GTPBP4 H3C15 CHD2 NOC3L TIPRL HSPA9 HERC2 COG7 UBE2Z BAX NFIB KAT7 NUCB1 CAMK2G AP2S1 PRIM2 CDK9 CLK3 AHCTF1 STAG2 PRPF38B ATIC BMP2K ANP32B MED17 NELFB AURKB UBXN6 CHAMP1 AP2M1 LTN1 RPS3 PSMB3 EIF1 RHEB CCDC124 MTHFD1 PREP PPP2R2A CANX ENSA RSF1 ARPC1B CHD1 RHOB GNAI2 RPS14 TPM1 KRT18 PSMC1 DTL PSMA6 WASHC5 RRP7A SLC16A1 ANO10 TAOK1 VCPIP1 ONECUT2 PRKDC ODF2 PSMD1 SMG8 ZBTB38 FIGNL1 HSP90AB1 RPL6 MAP2K3 NPM1 RBMS1 ARPC5 GLUL OBI1 SLC39A14 ANXA3 GCC2 BZW2 EZR IPO4 VPS45 RPS23 PSMD3 UFL1 FAF2 DDB1 ZFAND2A STRAP ERCC6 SETX SNAPC1 NUP37 UPF2 HNRNPDL ITGB1 UBE2K PHIP TRIP12 NF2 DYNLT1 CLASP2 IPO8 HELZ MACF1 PEBP1 POLR2B NIPBL ME1 TES CALR DSTN EIF4G2 RUVBL1 GFPT1 GSDME ARHGEF2 ERGIC1 EIF3K MSH2 ZW10 SKIC3 STAM2 ARHGEF10 PPFIA1 DDI2 MVP SHCBP1 RPN2 SMURF1 IPO9 FUBP3 RPL21 LARP4 IFRD1 S100A4 HMGN2 ZNF207 HERC4 GAPVD1 ATXN3 ABLIM3 IGF2BP2 ACOT7 TRIM28 PAFAH1B3 PSMD11 BARD1 ABCF2 CCNB1 RPE MEF2D ICE1 ATP6V1B2 AHR RFC5 DDX31 THOC7 NQO1 PLCG1 GATA6 NUFIP2 PRIM1 SLC38A2 VDAC2 CBX4 SPECC1L USP13 KIF23 TCP1 RPS20 CDKN1B ERGIC3 IGF2BP3 SMARCA1 DCAF8 BZW1 TXLNA PSIP1 SMC4 ARF4 CNOT10 OGFOD1 FOXJ3 ADH5 MCM6 ARPC1A PDXK AARS1 SLC25A6 H4C1 TAF2 RPS6 NUP188 MAPK14 AP3M1 UTP15 PSMC2 TLE3 RPS16 YIPF5 CALD1 NUDCD1 NPC1 SPCS2 PRPF31 NAA25 TNK2 SKP1 OGA STAT3 DPP3 SND1 CDH2 DDB2 ARID5B RPL18A LDHB DEK ALPL RRM2 NOC4L SRSF9 RBM15 MYO1E SMCHD1 EXOSC9 TRIM27 RNF114 COPB2 RHOA AHCYL1 RNPEP YWHAQ PKN2 CDC123 ARHGAP23 RICTOR APPL1 SRM RPLP2 SEC13 ELAVL1 MED10 NAT10 CARS1 CDC16 RAB8A UCHL3 CHD4 SEC14L1 SMARCE1 RIF1 FANCI PPP3CA IVNS1ABP CCT8 RASA1 SDHA ANAPC7 AURKA AMBRA1 ACAT2 CDC42 AP2A1 RPL17 LARP1 SF3A3 CARS2 RABGGTB SFXN1 DSG2 CACHD1 VPS35 CUL2 ESYT1 CCT3 USP19 GAPDH CPSF7 MPRIP ABCF1 OCRL PSMD13 CAD ARAP1 AP1M1 ACTR8 TALDO1 STXBP1 MORC3 UMPS RPS9 TOP2B RPL19 CHORDC1 NONO EBNA1BP2 PDLIM1 ACSL4 SRGAP1 UBE4A OPA1 TP53BP1 HMMR SEC63 ADSL EXOC2 UBC RPL9 PRPF38A DIAPH3 ELAC2 IDH1 KYNU PTBP1 POLA1 AHNAK PTMA SUPT6H CAMK1D TCERG1 UBQLN1 FAM50A RBM27 TARDBP CCDC86 CNP HNRNPA0 CDK5 ADRM1 ABCE1 IFIT5 CBLB SEC23A PAIP1 PDAP1 HEATR1 PPP6R3 GNPDA1 ATP1B3 WDR43 ZFYVE16 SOD1 PSMD8 GANAB BIRC6 TXNIP MTR DIAPH1 DDX56 KNL1 AP1G1 ASB6 DCD NUMA1 ATXN2 GTF3C1 GRB10 TTK RPL12 BUB1 HNRNPAB RANBP2 ABRAXAS2 ARCN1 UBE2A M6PR PSMB7 SRP68 POR GCLC SUMO2 CYB5R1 CTR9 CYRIB SEC31A GOLGB1 AP1B1 UTP18 HDAC1 FKBP4 PRKCA VAT1 ZMYND11 EIF2S2 TBCA ERH IRS1 UBR1 TLN1 HLA-A MKRN2 RPL31 CNOT7 SNW1 NAA15 MYCBP2 LMAN2 SQSTM1 HNRNPC CDC27 WDR6 UTP11 SMC1A RPS12 IPO11 FARSA QNG1 ALYREF SEC23IP NEDD4L DUSP12 NCBP1 EEF2 IQSEC1 CYFIP1 PGK1 LRRC59 EIF3I YWHAB BTF3 MYO6 GART ZNF776 BAG3 MIB1 UFD1 LAMP1 CUL4B RPS5 SPDL1 RNF123 RAB35 TKT EPN1 RPL11 MAD2L1 BCAR3 TBC1D2 NDUFB3 PSMC6 CDK5RAP2 CASP8 CCNT1 ERC1 PLAA RHOG DTYMK ACTR3 HERC5 PIK3C2A PGRMC1 ARL2 PCBP1 TMEM43 OGDH TOP2A DDX24 HSPA8 CDYL USP14 DNAAF5 BRAT1 SRP72 KLC1 MCL1 YBX1 HSPD1 COPS6 C19orf53 DNM1L STXBP3 DCAF6 S100A6 KPNA4 STIM2 NUP98 RECQL MATR3 GBE1 SCAMP3 PDCD6IP TMA7 FANCD2 SPECC1 ITCH CCT6A WARS1 SPTLC1 TRIM32 RO60 EIF6 SNX3 MECP2 EIF2B1 NBR1 DNAJC7 PLK1 UBE2G1 EEF1D DCK MCM4 RNF40 SRSF6 YARS1 MYH10 PTGES3 BIRC3 USP48 TTLL12 DDX5 DHX34 TTC21B PBXIP1 TUBB4B FNIP1 SNRNP200 GCLM DNAJB1 NDC80 LPCAT1 IK RDH11 DCAF7 GNAI1 TXN RPL23A PRDX1 TXNL1 ATL3 MYC MYO5C TOPORS TOP1 ERO1A SPRTN JOSD1 AGPS RPL7 UBAP2L CLIC1 KAT2A TBL3 UBE2I ZUP1 PA2G4 FBXO30 ACLY INCENP CPOX PKM UPF1 CAMSAP2 RNF25 RASA3 TCAF1 HMGB3 TRIO PDS5A RPL23 PAPSS2 EHMT1 CYCS SLC30A1 NCLN NOTCH2 DYNLRB1 FOXC2 TSLIG3A TRAF4 LLGL1 FAF1 SDCBP THOC2 MARK2 ATP2A2 RBM25 PGM2 ATN1 NAA35 SRPK1 TRIM26 DNAJB12 CDC6 XPO1 HTATSF1 CCNA2 KPNB1 POLR3D PSMC5 ENO1 GSR SWAP70 STT3A HDGF GDI1 MYL6 RNF187 XPOT FHIP2A DHX33 ANLN RPL3 MTRR LMNB2 ILF3 CAMK2D POP1 PSMG1 RABEP1 MKLN1 TXLNG BRIX1 NUP50 AGO2 DNAJC8 LTA4H SPAG9 DNAJA1 UBL7 RAB7A BSG RAB32 ACTN4 DNMT1 ITGA3 PRDX6 UBA1 USP34 GSTP1 NOP14 CIP2A UBR2 EIF3M APEX1 PSMC3 MORF4L1 PDP1 TXNRD1 PABPN1 UBA6 ANP32A DUSP1 PKP1 GOLGA2 POP4 KIF11 NSUN2 BRD4 RPL27A EBP TECR EPPK1 CAPN1 ZSWIM8 HECTD1 PPP1CB NSUN5 PSMD2 CTBP2 RNF168 LAS1L SUB1 PPP5C EPRS1 PAICS SGTA DROSHA SBDS ZNF281 STAMBP BCAP31 PPP1CA IDE SF3B3 NDUFA8 RFC2 FNDC3B ANXA6 RPL7A TPR HNRNPLL CDK2 SPTAN1 ASH1L FLII OXSR1 HNRNPA2B1 NLK TPM4 UBE2M NRDC GMPS TRIB3 RAB3GAP1 OTUD5 KTN1 TPM2 ERGIC2 ATP5F1B ACTR2 ETF1 ERCC3 WDR82 ELOC TARS1 PNP RNMT TFRC MAP4 IRF2BP1 PSMB4 RSL1D1 STAM RNF111 GATAD2B RPL4 COPS5 CLPTM1L RPS19 SON WAPL WDR1 CDC73 IQGAP3 XAB2 TRIP10 UBR5 OTUD6B FARS2 MFN1 PSMD12 HSPB1 PSMD4 MEPCE HSPH1 PLEKHA5 UNC45A ALCAM MIF DDX27 HNRNPK HIF1A BRCC3 IPO5 ATP6V1H UHRF1 SMAD4 PRDX5 SAFB UNC13D TYMS ZMYM3 ELP2 KMT2E NEK7 WDR36 UBAC1 AKR1C3 CCNT2 OPTN EIF3E WDR12 MCMBP SPATS2L SMARCA5 HK2 UBE2L3 SLC25A4 TRIP13 TMSB10 GTF3C3 CKAP5 RBBP4 ATP5F1A UCHL5 NSA2 SPTBN1 SF3B4 ORC4 SFN RRP12 YWHAH HMOX1 PDLIM5 WDR48 PRKCI HNRNPH3 RPS27L ZNF644 EIF4A1 GTF2I EXOC4 FTL WASHC4 CBLL1 DYNC1H1 USP11 VAPA ANKRD13A DCPH1 SEC22B DIP2B TNKS2 ROCK1 SMS IGF2R NDRG3 NOC2L PTMS GIPC1 HPS3 CCT4 SUMO1 DNAJB6 EIF2B2 RPL38 GIGYF2 PRKAA1 ZSCAN22 SLC4A1AP TNPO3 BRAP TRAFD1 UIMC1 DCTN4 CPNE3 OSBPL9 RALY RAN CCAR2 EMC8 NCDN OGT NHLRC2 TNIP1 BUB1B CDC42BPA HSP90AA1 HNRNPA3 ERBIN PUF60 EPB41L2 RDX CDK7 LGALS1 ACTBL2 ELL2 CUL4A SLC4A7 CSRP1 MCM3 COX4I1 RAB1A UBE2B TBK1 DICER1 IMMT PTGR1 DUT EGFR COMMD4 FDPS DDX42 ATXN10 CENPF UBE2O NUSAP1 RAE1 USP5 CBX1 TSG101 FUS NHERF2 PSMA3 G3BP1 ATP5PB SSRP1 RTRAF MSH6 MTCH2 BCAT1 UPP1 TPM3 CEBPZ INPPL1 HSPA1A PSMC4 ASCC2 SERPINB3 PSME3 DCTN1 MYOF PPP1CC PYGL NCAPG2 FSCN1 PSMB1 PLEC LDHA CAPG SNU13 CCDC50 UBE3A RPP40 THRAP3 PARP4 EIF3F RTCB CASP14 HNRNPD CLIC4 AATF ROCK2 DDX46 DNAJA4 CBX3 CCDC93 SLC25A5 PHB1 GTF2F2 SF3B2 FTH1 ANXA1 AUTS2 CFAP251 PPP2CA ATAD3A CLK1 STAU1 TAF7 NUDT5 MTREX CACYBP KPNA3 TMOD3 SET DIS3 RPL10A ISY1 TIMM44 EIF3G PQBP1 PIBF1 TFB2M SAMD9 SNX27 PPP1R10 PSMB2 GEMIN5 MLH1 TAB2 SLC25A3 CD2AP SCRN1 FLNC NMD3 ABR RPL13A PDCD6 HACD3 SEC23B NOL11 HSP90B1 EID1 STT3B NAP1L1 RIOK3 ZC3H15 BRMS1 DRG2 URB2 STAT1 PIK3R4 SLC1A5 SF1 ARL1 UBAP1 CYB5R3 RFC1 ZNF451 PLA2G4A COPE FBRSL1 DSC1 JUP STUB1 ALDOA CALCOCO2 CKAP4 RPS10 NUP43 IFI16 TRAF2 NUP205 PLOD1 MDH1 KIF5B CSNK2A2 RPL26 ATP6V1C1 CHERP TUBB NMT1 AIFM1 SHC1 MCM2 PHAX FAM162A PMVK GLO1 MRFAP1 ACSL3 RALGPS2 EXOSC5 AHCY RAD23B CAPZA1 PUS1 DDX17 EPHA2 PALLD MINDY3 PLAAT3 RPL27 MYO10 NCAPD2 PEAK1 PRPF8 CAST CSDE1 ZRANB1 RPL30 SUPT5H CFAP36 PRMT5 DLG1 COX20 TASOR PLK2 MAT2B RPS7 SSU72 SERF2 RCL1 PPP2R1A NUB1 BCLAF1 USP24 SRP9 RAB10 GTF3C5 PGD SAFB2 U2AF2 TOM1L2 SCCPDH AK1 KPRP SLC25A13 XIAP YTHDF2 TBC1D4 RBM33 CDC37 CCNL1 AK2 FERMT2 EPHX1 CTNNBL1 TRIM33 HBS1L FHL2 YWHAE TBC1D15 DUSP11 TSLIG3B PFKM EPS15L1 PDLIM7 PCNA NKRF TRIM24 PALM2AKAP2 RAB6A AXIN1 ZNF598 RAP1B POLR3A TCF25 PDS5B MDH2 ILF2 CUL1 WDFY1 FLNB CBL PHGDH CDC40 G6PD ATP6V0D1 ANKLE2 LANCL1

Column: mmc2.xlsx-StUbEx_Quantified_Both_R1_R2-Unnamed_5; mmc2.xlsx-Expts1_2_3_4_PearsonCorrelation-Unnamed_2; mmc4.xlsx-Repl1_Significants_Control6-0-Unnamed_2; mmc4.xlsx-Repl2_Significants_Control6-0-Unnamed_2
Caption: Supplementary material
Genes (1711): STK38L HMGB2 PTRH2 MFN1 LARS1 TTLL12 CAMK1D ALDH7A1 HACD3 ZC3HAV1 MAP1B PDLIM7 ZNF281 ANKLE2 ZC3H14 CCNT2 YWHAG MECP2 SRP68 UBAC1 YBX1 PEG10 CYCS AGPS WDR43 RPL9 PRDX6 CANX IRS1 PBXIP1 RPL30 DNAJB12 SUMO2 SF3A1 ATP2A2 COPG1 PGK1 CARS1 TGM2 RNF168 SAE1 FASN PLK2 DNAJC7 TWF1 DIAPH1 UFL1 SPECC1 HGS CDC16 NDC80 TCEAL4 EXOSC9 ATP6V1C1 SRSF9 USP39 UCHL3 PRIM2 RHOA SMU1 DHX15 CS DNTTIP2 ELP2 PAPSS2 ZNF644 RPL27 MSH6 PUS7 ANKRD28 SART1 HSP90B1 IDE KIF18A TMX1 PA2G4 TUBA1C ACLY TALDO1 PALM2AKAP2 CHAMP1 CD2AP UBE2Z CISD2 PNP DEK ARL1 RNF20 DCUN1D1 HECTD3 ARPC1B PAICS DNAJB2 HNRNPL SF1 RERE TUBA4A PKP4 SNX27 EIF3B RPS3A LAMP1 OPTN PARVA ZNF598 PPP1R12A GSDME UBL7 TPM1 NKRF UBQLN1 HERC5 CDC42BPA ADSL RPS6KA4 RNF111 RND3 OSBP FOXC2 DSP IKBKG THOC2 DDI2 ERCC6 CFL2 RPS9 TNIP1 ALPL RCC2 HNRNPC CYC1 NELFB ZBTB38 KNL1 CAPG PEAK1 ATP6V0D1 TPI1 ASPH RBBP4 RAB1A MTCH2 PARD3 SIN3A MORF4L1 PSMB1 CBX3 PLRG1 STAM2 TRIM28 MAGED2 YWHAQ TMED2 ATAD3A BCAR3 SSR3 OPA1 BUD23 NSFL1C TRAF2 RFC1 RBM15 HSP90AB1 MED17 CYB5R1 IPO5 AK2 ROCK1 WDR36 BRAP PRMT5 GPATCH8 VCPIP1 PSMG1 RAB5C TBCE ATP5F1A ARPC5 COMMD4 TRIP10 KDM3A PPFIA1 MET RTRAF SERPINB5 ELP3 CSDE1 AP3M1 EFTUD2 XPO1 AURKB ZNF106 SFXN3 GABARAP MAT2A NCDN COTL1 IFIT2 POLA1 EIF3G PARP1 SF3B1 GSTP1 SRSF6 CYTH3 RPS16 RRM2 ATXN2 CFL1 SSB TIMM44 FLOT1 KPNA2 CDK5 SMARCA5 U2AF2 PDCD6 PSMD12 RANBP6 STT3A ZFAND2B TRIO EHD1 YY1 CAPRIN1 EPHA2 RPL6 SPG21 FOXF2 SND1 DPYSL5 BLMH TDP1 NUDT21 EBNA1BP2 BCCIP YTHDF2 IMPDH2 ZSWIM8 UBE2B UBXN7 HNRNPH3 TAF7 KRT18 CYRIB CKS2 CNDP2 NCLN CKB HELZ FLNA POLR2E EPN1 TBL3 STXBP1 RPL35A WARS1 NPEPPS SNRPD3 PLCG1 UBC PHIP XRCC6 ARHGAP1 TNPO3 RPL7 ASB6 BCAT1 GTF2F2 PHGDH FABP5 TLE3 MARCKS ARF5 MYH9 SMARCA4 XPOT NOC3L BSG DYNC1H1 RAB8A RNF25 TARDBP METTL13 KIF20A AHCY DCTN1 MKLN1 RHOT2 SMAD4 SRP9 ERO1A CAMK2D SPTBN1 PHAX DDX47 DPP3 AXIN1 RASA3 TTC21B UBE2R2 IPO8 IFRD1 SRP72 LMNB2 HINT1 CBLL1 PFAS CFAP251 NUFIP2 BMS1 CCT2 SFXN1 EIF3I OGT POR MYO10 COPB2 FIGNL1 MAPRE2 PITPNB SSU72 H3C15 GNAI2 RPS21 RAD23B IQGAP3 ANLN TRIB3 RPL23A IDH1 PSMA6 NAT10 DTL CNOT7 TSC22D1 UBE2G1 CD44 EIF2B2 NAA15 GNAS AARS1 ASPM TRIM27 NSA2 GAPDH RPN2 RPP40 NOP14 DKC1 CNOT1 DDX42 SLC16A1 TFRC LDHB CPSF1 STAM RHOB RPS27A LTN1 ACSL3 RPL17 SLC25A13 SF3B4 BTF3 IFIT5 HSPA4L RPE FTL FARSB PBRM1 ASCC3 PSMB5 CDC40 NDRG3 SRRT NPLOC4 MYLK GRB10 API5 RNF40 NIBAN2 NXF1 RAP1B MKI67 GALNT2 LARP4 TBC1D4 RTN4 RNMT PFKP PUF60 MCMBP NUDCD1 ZW10 TXN HK2 SOD1 CHD1 PPP1CB PLEC CPEB4 UBE2A BRMS1 USP11 KLC1 SQLE NUP85 SKIC3 FXR1 AHSA1 SUPT6H KPNA4 ADK HSPB1 CPT1A DCAF1 TRIM24 NCKAP1 CAMSAP2 OSBPL3 DHX9 MCM3 CBX1 SUMO1 QTRT2 CIAO1 PSMB4 ZUP1 PAFAH1B3 RECQL UNC45A RPS20 ANXA5 IFI16 CLPTM1L GSR RPL15 GOLGA2 DDX21 TRAFD1 PLCB4 NNT PLOD1 PSMA2 SOAT1 CDK7 STAT1 CNN2 HNRNPD ATP6V1B2 GRB2 RPS7 TNPO1 DDX17 SNU13 NAPA URB2 ELOC LRPPRC KMT2E RCL1 ZRANB1 OGFOD1 APEX1 PDE12 PPFIBP1 TBC1D15 NUP133 NCBP1 LPCAT1 VCP TSEN34 HNRNPM ACTG1 DHCR24 NAP1L1 ABR MACF1 DUT UGDH PSMD5 ACTR3 ARPC3 HAT1 RPL8 ATP6V1A COMT ALYREF PSMD2 DST GATAD2A MYOF SPAG9 DIS3 FTSJ1 RPL38 USP15 DYRK1A FKBP10 CTTN ANKIB1 UVRAG PSMC1 UTP11 ACTR2 YWHAE PAIP1 RPS5 TFAP4 PPP6R3 FERMT2 USP48 WAPL ECPAS OGA DCTN4 CALD1 ATP1A1 VDAC1 YARS2 PFKM RALY RABEP1 DIABLO TXNRD1 BRIX1 IPO11 RAB21 ITGA3 HNRNPA3 NOP9 CDK6 NIPBL MVP HSPA8 TXLNA RAB6A MYO6 DIMT1 SMARCAD1 RPL18A GCLM TSR1 UPF2 NOP58 ADAR BYSL HARS1 UBAP1 IMMT DLG1 EIF4G1 SPCS3 USP24 TOMM70 PLS3 UBA6 NCOR2 RPS18 ACOT7 H4C1 SEC31A NUP205 RPS6 FAF2 SERPINB12 SRPK1 UBXN1 HPS3 DUSP1 AHNAK TCP1 ZNF451 PGAM5 UBASH3B RAD23A FKBP4 AGO2 PPP2CA PPP1CA DDB1 PDAP1 CLK1 PWP2 LRIF1 PSMD1 LMAN1 NRAS UHRF2 DUSP11 CSE1L ZNF622 OGDH HELLS S100A6 TAF2 CCDC47 EPS15 GBE1 CSTB PPP6C CHORDC1 ARL2 CAPN1 RBM27 ATXN3 GTF3C1 UNC13D SEC63 ADH5 MAP7D3 SLC7A5 SEH1L POLD1 DCAF13 TOP2A RNF114 CALR SERPINE2 PPP2R1A POLR2B CHD2 CBS NPC1 PSIP1 LBR NDUFB3 DSG2 DPP9 PGAM1 TPM3 CDC37 ZCCHC14 TPD52L2 ATP5F1B SMC1A CPNE3 TRIP13 PCBP1 PDS5A SPCS2 PDLIM5 DDOST NOTCH2 LTA4H DYNC1I2 ZFR FHIP2A SSR4 PDCD5 ARCN1 PTPN11 ANKFY1 ZC3H15 RPL12 RALA PGM2 RPS10 ZC3H11A USP25 RNPEP IARS2 RBBP7 PSMA3 UBA5 INF2 ACSL4 NCAPG PSMB7 SPDL1 GYS1 DDX24 ORC3 ETF1 KPRP RPL7L1 RANGAP1 UBXN6 NASP USP42 CDC6 DSG1 NOC2L UCHL5 WDR74 PTPN1 FAM76B PHB2 TP53BP1 GLUL EIF2A GNA13 TRIP12 VPS35 OFD1 USP13 SRPRB PTMA PIK3R4 FAM120A SYNCRIP AP1G1 ARPC2 RALGPS2 NUP50 RASA1 PRKCI EPHX1 DOCK7 HDLBP TSLIG3A GCC2 RRP1B SHCBP1 COPZ1 ORC4 WDHD1 PPID SLC39A14 CBX5 SUMO3 EIF3E PRDX5 NUP98 ELAVL1 MLH1 RAN M6PR TRAF4 ELOB EXOSC7 CLASP2 EIF3M YY2 SHC1 PHB1 NUP160 RBM14 CTNNB1 TUFM CCNB1 EPS15L1 SLC1A5 PLAAT3 XIAP GTF2I VDAC2 KAT7 STXBP3 WDR6 SPRTN AFF4 CAPN7 SAMHD1 PRMT1 MYBBP1A CASP8 CCNA2 ARAF FBXO30 ANAPC1 PICALM UBE2L3 EPB41L2 HSPA5 CRYZ ECE1 PRP4K PRDX1 UBE2M EIF3A KPNB1 NUMA1 NHERF2 ASCC2 PNMA1 UBE2O EIF2S2 EML3 ELL2 MCM7 MAP2K3 UPF1 CALML5 CPNE1 SUB1 ERH UBE2K HNRNPF PGRMC1 AKR1C3 FTH1 FBRSL1 SPTBN2 PUS1 GOT1 POLR3D FBXO11 GIGYF2 GLO1 CSTF2T CDC42 SCCPDH SH3BP4 ATXN10 PSMC2 UBE3A PSMA4 MTHFD1 UGGT1 TPM2 VAPA G6PD ACACA FAM50A ZWILCH KHDRBS1 PALLD SMAD2 ACTBL2 EIF2AK1 SF3B2 CYP51A1 RIOK3 FPGS HK1 PEBP1 EHD4 TMEM43 SACK1D MDN1 HEATR1 BRCC3 PGM3 AMPD2 ADRM1 DNAAF5 CUL2 RPL5 SPART G3BP1 SMURF1 PSMC3 RAE1 POLDIP3 CASP14 PPA1 POLD2 SAMD9 NCOA4 FAR1 XRCC5 ACTN1 ATN1 HUWE1 HSPA1A NCAPD2 CASK MTAP SCLT1 DYNLT1 SAT1 CHCHD3 PCMT1 MYO1E CDC45 TBK1 TSN S100A11 CDK5RAP2 YWHAZ MEF2D FBRS HMGCS1 USP14 PHLDA1 CLIC1 COPA CSTF3 VPS11 AHR EIF2AK2 CDC73 CCT8 UBE2E1 KYNU CDC23 UMPS RAD21 ZMYM3 ERC1 CCT5 GTF3C5 RNGTT TFB2M XRN2 KPNA1 CDK2 PRPF31 TXNDC17 AP2S1 FSCN1 UCK2 SSRP1 DDX56 SLC39A6 RPS14 USP47 BAG3 ARMC6 PFN1 RPL4 SEC13 CCN1 TRIM26 CAVIN1 FHL2 NLK RPL7A CACYBP KIF21A NEK6 RPS23 SKP1 HNRNPAB IQSEC1 SMC3 SMARCE1 RCOR1 RPL11 PPM1G CEBPZ SBDS EIF5B ELAC2 NHLRC2 RICTOR UBE4B NME7 FLNB PRPF40A TCERG1 RPS27L KARS1 CNOT10 CAB39 HSP90AA1 HTATIP2 HDGF PPP3CA TOM1L2 VPS26A PRKCA BUB3 NUP107 CCAR2 AP1M1 IGF2BP2 PAWR CAPN2 RPRD1A TIPRL EHD2 SRM SDHA EPRS1 PTPRK QKI UAP1 DHX33 MTMR12 EIF2B5 MIS18BP1 SUMO4 DYNLRB1 NOSIP SRGAP1 AQR SLC25A5 CMTR1 LMNA SLC2A1 TOPORS MFN2 NONO TXNIP EEF1B2 RACK1 DCAF6 PGD ATAD2 NUP153 SUPT16H DDB2 RAB3GAP2 TPM4 STT3B STAG2 ATP2B1 TRMT1 FARS2 STAMBP PRDX2 ENO1 PSMD3 SLC4A1AP MARK2 CAMK2G SMC4 ATP5PB JUP MYO1C HDAC1 UBE2D3 AIFM1 TUBB4B FEN1 USP19 MORC3 CTNND1 HNRNPK GANAB COPS5 KIF22 ATP1B1 KIF5B SWAP70 NUP214 PAFAH1B1 DDX31 XPNPEP1 DDX19B AIMP2 RRP7A SEC23IP DDX1 SET SAR1A PRKAA1 HBP1 NARS1 TASOR RO60 HMOX1 HNRNPA0 COPS2 RDH11 NPM1 PSAT1 ERGIC3 LAS1L MTMR2 RPS19 DDX6 MACROH2A1 EEF2 PPP1R10 PRDX3 PSMD14 TIMM50 POLR3A DOCK10 IK SF3B3 PAGE1 THRAP3 PRPF6 MATR3 WDR26 GFPT1 PSMD4 MSN UTRN MTR UBE2S SAP30BP UFD1 PRDX4 EIF2B1 FUS SLC38A2 PES1 ARPC1A GNB1 MINDY3 CNP POLR3C GAPVD1 CBLB CSNK1A1 GTF3C3 TNKS2 MAD2L1 SENP1 ERBIN EEA1 COG7 SPRYD3 CCDC50 SAFB2 VPS45 CAV1 NUP37 ERGIC1 MSH2 CCT4 RPLP2 BAX AKAP12 PMVK THOC7 FNIP1 HBS1L NUSAP1 UBTF PSME3 ANP32B NUB1 NAA25 AAAS PTPN23 IPO7 MTRR TKT PDP1 UBE4A DDX27 ACTN4 WDFY1 HECTD1 NSUN2 TSG101 CDK9 YBX3 RPS3 TNKS RPA1 UIMC1 MKRN1 PLA2G4A DCAF8 DRG1 AATF KTN1 EPPK1 IRF2BP1 NAXE NUP43 OTUB1 HNRNPH1 CTPS1 CAST RAD18 ITCH PSMA5 SNW1 MYC ARHGEF10 SON DHX36 HNRNPH2 GNAI1 IGF2R GSTM3 MAT2B DNAJB1 PRIM1 PLAA RFC5 TRIM47 CDC5L UBA1 NGLY1 LRCH1 TXLNG EGFR PSMB3 RPL10A ONECUT2 RAB32 AMBRA1 KIF2C PFN2 XAB2 AMOTL2 WDR48 S100A8 BAZ1B S100A9 HSPA4 BUB1 VARS1 YARS1 CARM1 ABCE1 GEMIN4 DCAF7 RAD50 SPECC1L INCENP AHCTF1 SIK1 ACAT2 SEC23A JOSD1 NUP93 SFN CCNL1 ACAD9 FNDC3B MTREX CCT7 GET3 TPR GART HMMR PPP2R5D TOM1L1 RPL18 SCAMP3 DCPH1 EIF4G2 ZFYVE16 AUP1 MYO5C SEC22B BUB1B GMPS COPS3 DICER1 FAF1 BCAP31 AHCYL1 CISD1 LLGL1 WDR12 SNRNP200 RAD1 SMG9 VDAC3 LMAN2 PSMD13 NRDC ZNRD2 NUDT5 INPPL1 GTF2H1 HERC2 ESYT1 MYH10 ZNF586 CYFIP1 SGTA TARS1 U2SURP CAND1 TCF25 TOPBP1 AAR2 ERGIC2 NUCLEOLIN MEPCE PSMD6 SNRPD2 UTP15 RANBP2 ME1 GNAI3 HSPA9 USP5 RUVBL1 DNMT1 BIRC6 ATP1B3 CALCOCO2 DROSHA PARP4 TOP1 RAB7A ASH1L PDS5B EEF1G CCDC86 CEP170 AUTS2 ACTR8 PPP2R2A AP3D1 FLII GLYR1 CCT3 PSMC6 KAT2A PPP2R1B SLC25A6 CLTC VIM EMG1 BZW2 USO1 EMC8 RPL26 PCNA ATL3 ILF2 TCAF1 SMARCC2 SRP14 LMNB1 NR3C1 VPS13C ILK ANP32A RPL31 NUP188 HNRNPA2B1 PRPF8 DIP2B UTP4 ANAPC7 NFX1 KDM3B CAPZA1 BCLAF1 RSF1 GPS1 FANCI STRAP NAA35 OTUD5 SNAPC1 AP1B1 LANCL1 VAT1 PDCD4 PITRM1 RAB3GAP1 PFKL MAPK14 GBF1 CBL FAM120C HNRNPLL ARID5B XPO5 IPO4 NSUN5 EID1 CKAP5 LGALS1 PYGL CBX4 GDI2 JAK1 PTGES3 CDC27 ARHGDIA CDKN1B PDXK BZW1 PUM1 FUBP3 MID1 RPL19 GTF3C4 PKP1 CHD4 BMP2K TYMS RBM15B RRBP1 FDPS HERC4 DYNLL1 UTP6 RPL27A STAT3 ARAP1 ATIC UBR1 PABPC4 SLK DTYMK FAM162A GTPBP4 YTHDF1 DIAPH3 DCK STMN1 RBM4 CIP2A DNM1L COX4I1 IGF2BP3 WDR75 RDX RRP12 ASNS FOLR1 SLC39A10 HTATSF1 RABGGTB RACGAP1 SERPINH1 ADSS2 NQO1 WIZ SLC25A4 BASP1 SFPQ SMARCC1 EIF3K ANXA6 KPNA3 CFAP36 ANKRD13A NF2 GPI ATXN2L PABPC1 PSMC5 ZMYND11 ZIC2 CPSF3 PAPSS1 IGFBP7 SMG8 IGF2BP1 VAPB ATP6V1H PDCD6IP AXL ALDOA WRNIP1 RRM1 CDK1 ABRAXAS2 EZR RPS12 LUC7L2 SQSTM1 COPB1 ANXA1 FLNC PRPF38B RHEB LDHA CHD8 OBI1 CUL1 TAB2 GCLC CUL4A ERCC3 MIF RPL14 PSMD7 ARID1B RNF216 SNX3 GIPC1 CDC34 SLC25A3 CUL3 SCRN1 STIP1 DHX30 GNPDA1 PSMA7 MCM5 NAA50 CDC20 RAI14 RPL13 RPL13A ARHGEF2 PPP5C PSMC4 DDX5 CDC123 PIBF1 UPP1 CTBP2 DNAJC8 RAB10 CCT6A IDI1 RPS8 TDP2 CHERP TBCA PRXL2A CENPF NUP155 PELO TMPO PREP TMEM33 WDR18 RPS11 SEC23B HNRNPUL1 MCM6 PKM MKRN2 QNG1 SRSF3 NMD3 MTMR1 DCD DSTN POLR1E MDH2 WASHC5 CTNNA2 POP4 RPL3 NEK7 EEF1D RUVBL2 THOC3 RTCB ROCK2 CCNT1 PIK3C2A MYCBP2 EIF3F PGRMC2 SUPT5H DNAJC9 MRGBP RHOC NMT1 SPTLC1 POP1 SAFB AP2B1 ABCF1 IQGAP1 PCM1 EIF4A1 BRAT1 PRICKLE3 ITGB1 UBR2 PSMD8 WDR1 PRKDC KIF14 SMCHD1 RFC2 MCM4 FOXJ3 EBP CTNNBL1 RAP1GDS1 PSMB2 PKN2 AURKA TBC1D2 CDK4 TECR SETDB1 NDUFA8 COPE TMED10 AIFM2 SERBP1 PTGR1 WDR82 TMOD3 MDH1 LARP1 TMED7 CTNNA1 RBM33 RPL23 TLN1 POLR2A NEDD4L GDI1 PCBP2 CDH2 CYB5R3 MYL6 ANXA3 CTR9 CLK3 ALCAM AP2M1 CUL4B IPO9 NOL11 TTK SPTAN1 HERC3 TRIM25 OSBPL9 RAB14 YWHAB TFIP11 RPN1 OXSR1 DNAJA1 MCL1 DPM1 MCM2 KPNA6 GEMIN5 HSPD1 UTP18 DDX46 RHOG CARS2 MTURN MAP3K1 TPT1 ARIH1 RHOBTB3 CAD DHFR FASTKD4 TUBB VCL CSNK2A2 CDYL PRPF38A CLINT1 IARS1 TAX1BP1 TRIM32 WASHC4 IVNS1ABP MAP4 SEC16A RARS1 SLC30A1 HPRT1 DHX34 PPP4C SLC4A7 RPS6KA3 UHRF1 PPIA AP2A1 SPATS2L UBR5 S100A4 SCAF11 HIF1A HDAC2 MAGOHB ABCF2 ASAP1 LRRC59 BRD4 PSMD11 TXNL1 DRG2 FANCD2 PLK1 DAPK3 USP34 NBR1 UBR4 FBL CPSF7 EXOC4 CKAP4 TRIM33 CLIC4 SEC14L1 KIF23 NOC4L APPL1 HLA-A MIB1 COPS6 FARSA TOP2B IL18 PTBP1 STK38 SMC2 NEDD4 COX20 BIRC3 YWHAH GLTP RPL24 RAB35 CORO1C NCAPG2 JMJD1C GCN1 GPN1 ARF4 SF3A3 RPS15A USP7 RSL1D1 SMS RNF123 EXOC2 WDR3 PACSIN2 ILF3 RPS2 EIF6 HSPH1

Column: mmc6.xlsx-GlyGly_Sites-Gene_name
Caption: Supplementary material
Genes (64): KARS1 H2BC5 CEP290 HELQ CDK1 HEATR9 LMNA SESN3 SUMO3 SYN2 OTUD5 HSPA1A BLTP3B ERH CCDC50 UBC ZNF282 GSN ZNF354A YBX3 SQSTM1 HSPA8 ALDOA PCNA KRT18 BMP6 SNX13 VIM KLHL38 EIF3I ENO2 PCLAF PSMA7 ZMYM6 S100A6 WDR53 PFN1 ELAVL1 TDRKH MYL12B SPSB2 PCM1 FGD5 MKI67 TPM4 VPS54 MTMR8 H2AC4 TTLL1 CCT8 SUMO2 TPM1 RPS9 TNFAIP1 RGS22 SPTA1 HINT1 EEF1A1 EIF4A2 CSNK1D SLC25A15 ADRM1 CEP170 FBXO24

Column: mmc4.xlsx-BothRep_Significants_Control6-0-Unnamed_2; mmc4.xlsx-Enrichment_Relative_to_Control0-Unnamed_0
Caption: Supplementary material
Genes (10): EPS15 SHC1 EGFR PEAK1 GRB2 INPPL1 ASAP1 EPS15L1 UBASH3B CBLB
